Paper: PMC13592696 (part 2 of 9)
Source: Rummagene, which extracts columns of genes from supplementary tables. Genes are given as human symbols even where the study used another organism, and not in the table's order.

Column: pntd.0014593.s002.xlsx-OROV1_1_0_DOWN-symbol
Genes (817): MITF, PHF23, CDCA4, JADE2, DNAJB12, MARF1, SYMPK, TMEM39B, SCD, CENPA, DOK4, SGCE, CA12, BTBD3, SLC11A2, ZBTB26, DUSP5, TMEM53, SLC16A4, EXOSC5, RSL24D1, STRN, BMF, HNRNPF, ZNF217, MRPL48, ITGB4, SNX9, AURKA, DTX4, CCNG1, FUBP1, IFRD1, IDH1, GOLPH3, JUND, KRIT1, DDX6, LPIN1, HAUS4, RNF26, RPUSD4, SPIN1, STARD4, RHPN2, FDFT1, TEF, PPP4R3A, NCAPH, PRUNE1, PHGDH, SREBF2, CNPY4, HERPUD1, APH1B, SMARCA1, ZBED6, CCNB2, CAAP1, ZNF518A, CEBPA, RASGRF2, SLC35E2B, RAB40B, TLE3, SERINC3, HPDL, FSTL3, SLCO1A2, SMAGP, LTAP1, RXRB, CNOT1, MARCKS, ZFP42, VAV3, EPN3, NLRP7, CSDE1, RNF44, RAB3GAP1, ZNF740, FZD5, SRSF3, PMP22, PRP4K, MCTS2, EFNA1, KRAS, PSAT1, PPFIBP2, SERPINE1, PEF1, EEF2, RNF181, CCR7, ZNF143, BNIP3L, CAMLG, TRAK1, UBE2C, CPZ, HNRNPA1, ATF4, ANP32B, NEURL3, IGF2BP1, SYNPO, SNAPC2, MRPS27, GPX8, AURKB, FUT8, ZNF813, LMNB1, CENPF, BNIP3, FADD, PHF6, MID1, ST6GALNAC2, DMAC2, SINHCAF, LSM11, MTUS1, UCK2, SHMT1, ING3, USP22, FHL2, CDT1, RAB20, TRMT10A, RNF220, CITED2, NAV2, PPP1R3D, ALKBH8, EIF1, STON1, DLG3, TRIM59, PRR9, PMM1, KCNE3, MACO1, ANKZF1, SMIM7, CHMP1B, EFHD1, IL17RD, MSL2, ADM2, MCRIP2, ASXL3, FAXDC2, SLC2A3, PRSS8, SLC6A19, HMGCS1, PWP1, COMTD1, PSRC1, RASGRP2, MCM3, GOLPH3L, PPP1CC, ZMYM3, LETMD1, SP1, LIN28A, MCM7, SRRM3, HK2, PITPNC1, FAM13A, TTK, NBPF3, YPEL5, SLC2A1, TOR1AIP2, ZNF318, CDCA3, ARHGEF39, CTDSP2, SP3, IRF2BP2, EXPH5, B3GNT2, XBP1, PKHD1, PCDHGB1, ARMCX2, MED8, ZBTB33, PTBP3, EGLN1, TP63, NOB1, TIA1, ARHGAP12, PPARG, CNTNAP2, CTDSP1, ATF7IP, ZBTB40, EIF2A, DCP2, MGAT3, BMP4, RCC1, HMBS, NKAPD1, TOMM20, TAF1D, ELF2, BCL9, PAFAH1B2, FXR1, PITX1, HNRNPA1L2, SSBP3, G2E3, ZFHX3, PGD, QKI, PLEKHA2, ANKRD24, EEF1A1, EP300, CRYBA2, RNF10, KDM3B, PDK1, CNTRL, ATP6V1G2, RGS3, DAPK1, ACLY, NCOA4, MRE11, ANP32E, SRI, BFAR, CARS1, MYCT1, HEY1, B4GALT1, SACK1D, SIN3A, RETREG2, THSD7A, METTL4, DCAF1, FOXN3, MPDZ, DDB1, TNFSF10, TBL2, ACTR6, MTPAP, CHRAC1, CDC25C, NCAPD2, ZSCAN2, TMT1A, SMG9, PLK1, DLX3, JARID2, NASP, RBM7, TGIF1, KCTD7, FADS1, YPEL2, INSIG2, RREB1, PNRC1, IARS1, CLIC3, GRB10, TRIP10, CERS4, WNT3, INCENP, RAB3D, ARHGAP19, TMEM60, PIGC, REPIN1, DEPDC1, ZNF765, SEMA6A, CKAP5, EZR, SLC38A2, TFAP2C, ROR2, EMSY, SMNDC1, GSDME, JADE1, NAB2, SMTNL2, SLC25A38, RBM12B, POP7, KAT2B, BBIP1, TBC1D17, HCFC1, MORF4L1, RBMX, RAP2C, DAB2IP, ULK1, PTCHD4, CAV1, CCDC71, CNOT7, SETDB1, DNMT3A, SMARCD1, BTG1, ZNF605, HACL2, NFKBIL1, AKNA, TECR, PCK2, RASGRF1, ZNF84, PABPC4, BEST1, SUV39H1, PEDS1, PABPC1, ZNF608, CGN, WEE1, FTH1, CALCOCO2, MAZ, MET, HNRNPUL1, NDRG3, KLF3, TCP11L2, RFX1, NR2F2, ATXN7L3B, THRAP3, FAM184A, PFKFB4, ZBED1, PANK3, SOX4, NXPH3, CHD1, AP5S1, PPP2R5A, PALM3, MARS1, WDR48, SFMBT1, FST, NBR1, ASXL1, HNRNPDL, TGIF2, DOP1B, ENO1, ZNF692, ST3GAL1, GM2A, NBPF1, LOC124905564, MRFAP1, MSMO1, ZNF322, ZNF248, EDA2R, CILK1, LAMTOR4, RNASEH2C, KLHDC3, ZNF780A, TBL1XR1, PRMT2, AARS1, TRIM71, HNRNPA3, OTUD4, BNIP2, KNSTRN, AIP, TJP3, DCTN4, CHD6, RAB25, DHCR7, ECHDC2, MYADM, DCAF16, ZNF207, ARF6, NDUFS2, SLC40A1, RBBP8NL, MEX3C, PDE4D, PGK1, SLC2A14, LTBP4, PMPCB, KDM6B, SLC7A11, FDPS, SAYSD1, VTCN1, ASB8, SLC25A6, USP13, DENND4C, RFWD3, CCDC12, BCAT1, AHDC1, PUM2, LRRC3, ECSIT, HMGB3, CRACDL, PRPF38B, CNOT8, SASS6, DSP, LAYN, ZNRF1, PUM1, GPD1L, SMC4, ASNS, TESMIN, INSIG1, ARHGAP18, RIF1, SLC29A2, PLCXD1, NONO, FUT1, RGL1, NRIP1, SYS1, RBMXL1, SHISA5, DENND4A, ST3GAL5, PIM1, BUB1B, RBM47, KIF12, KIF3C, SREBF1, TMEM18, KAT5, CDC27, MSL3, BROX, TMDD1, ECI2, RCC2, EMP2, CTCF, FBRS, CREBZF, AFF1, SQLE, WNT7A, THOC6, KLF15, TMEM69, RFXAP, SLC43A1, SH2B2, ETAA1, ZNF274, PRC1, CCNG2, WWTR1, SKIC3, YEATS4, RAB17, PPP6R3, EGFR, MGA, AZIN1, LBR, PLIN2, HNRNPK, NFIL3, SHMT2, ZNF33B, APEX1, SLC7A2, GAS1, GMEB2, DBN1, SLC2A4, ZNF507, GARS1, PRR36, ASS1, REST, CTH, SNX13, DDA1, GNA12, MTHFD2, RTKN, RBL1, ZC3H12B, HAX1, NFE2L3, ZNF787, CD24, DPPA3, CSRP2, SMPDL3A, ACTMAP, MVK, MRPS18B, TPX2, WDSUB1, IGBP1, KRT8, CCDC120, DNMT3L, GSTZ1, ARAF, MIS18BP1, EIF3A, TET2, ZFP62, SNX12, GJB7, CCNI, ZNF385A, GALM, KLF5, TARS1, GDF6, MEAK7, GATA6, ZBTB22, SLC38A1, HEMK2, PDE4DIP, TPI1, ERVW-1, MDC1, UBC, MIDEAS, SNRPA, DELE1, HJURP, CAT, SH3BP5, MMAB, SETD5, LARP7, PEG10, PLK4, HMGB2, IKZF2, BRWD1, SNX5, PNRC2, FANCE, LSM14A, STC1, CLEC7A, MAGEF1, RBM5, VLDLR, SACK1B, MEX3A, NEURL1, MAP2K7, FABP7, PBX1, TRIQK, ZNF581, DHX40, KHDRBS1, ARSK, ZNF738, DEPTOR, COQ7, CDC5L, CCDC174, BTF3L4, FNBP1L, ATF2, CACNA1I, CNOT6L, TRMO, HNRNPD, DCAF7, CHTOP, NDUFA1, TMEM97, ERRFI1, DAZAP2, MBNL3, SFT2D2, ZNF33A, DLL1, SPOP, MED1, LRRC8E, EIF4EBP1, ZFP91, ST6GAL1, CDKN1B, RNF113A, KANK4, CYP2S1, FAM178B, MMP11, MKRN3, BCAT2, CNGB1, FIGNL2, ZNF587B, PHF3, PPFIA3, ZMYND8, CBLB, KLHL9, MYOD1, TRIM33, KDM3A, ELOVL6, ZNF511, PBX2, DENND5A, KLHL24, RGS16, JMY, STC2, ULBP1, CECR2, PGLS, PCDHA11, GRM4, AEBP2, AKT1S1, CLIC1, NUSAP1, RAD21, SH3BP2, TCF7L2, HAVCR1, SLC35H1, PIK3CD, PCBP1, YARS1, RXRA, JDP2, PRSS16, MOB3A, PITX2, SH3GL3, WARS2, UBL4A, PHACTR1, RABGGTB, THG1L, LDHA, MSX2, CCNA2, TOP2A, ARPP19, ADNP, TRAF4, NOP53, HNRNPA2B1, NBN, KIAA1143, FUT4, DCTN6, SNX18, ZNF212, FOS, DPF3, APBB1IP, RBM23, PARPBP, HNRNPA1L3, GNE, CBX1, MPST, PTBP1, TFAP4, SCN8A, RABL3, LHFPL6, TXNRD1, STAG2, SPIN4, HNRNPR, MRPL54, MCRS1, SLC6A9, TLE1, CKAP2L, SHPRH, SALL4, LMO4, IPO7, PEG3, LHFPL2, ARL4C, SPAG7, ESPL1, TRIM6, HCFC1R1, HSPA13, INAVA, ARHGAP11A, NUBP1, MBTD1, SYNE3, GAS2L3, ASPM, NPEPPS, SPART, DDIT4, XPOT, OGFOD3, GMEB1, ZNF776, CORO2A, KIF20A, MID1IP1, CAB39L, CXXC5, DEPP1, NET1, TET3, FCHO1, BARD1, PBXIP1, QPRT, NFATC2, TCAF1, CDC7, SRSF1, CRB3, PTCH1, ZNF395, PYM1, JRK, TRIB3, ACVR2B, SNX10, RNF41, SPTLC3, TUBB, AIF1L, THRA, DCUN1D5, HDGF, ESRP1, TMCC3, TFDP2, KIF11, ARHGAP29, AASDH, SEMA4C, HMGCR, EGLN3, MAP2K6, ATF7, EIF4B, C6orf62, KRT19, SELENOI, PYCR1, LDLR, TNIP1, MXI1, LOC728743, BTBD7, TMEM125, HAUS8, FAM117B, SLC1A5, HNRNPU, SMC3, ZNF334, TRIM2, BCOR, PSIP1, CCDC102A, COMMD9, HNRNPA0, NUCKS1, HIGD2A, HILPDA, DAB2, DARS1, WIPF2, PHLDB2, GSE1

Column: pntd.0014593.s002.xlsx-OROV2_1_0_DOWN-Unnamed_0; pntd.0014593.s002.xlsx-OROV2_1_0_DOWN-symbol
Genes (331): RTN2, SHISA5, KIF3C, PPP2R5A, DBNDD1, SMTNL2, KDM3B, VAV3, SH3GL3, LDLR, BCAT1, C8orf58, CSF1R, ARHGAP18, RXRB, GATA6, TARS1, TMEM97, ZNF395, DENND4A, GARS1, KDM4A, ECSIT, IGBP1, APEX1, CNTNAP2, EPHB3, TCAF1, FIGNL2, PALM3, DHX40, CHRAC1, NLRP7, ZNF740, B4GALT1, HERPUD1, SPOP, FUT8, MEX3A, DOP1B, SNX12, YAP1, ASNS, TOMM20, PEG10, CNPY4, IARS1, MYCT1, VTCN1, THRAP3, PMM1, JAM3, MEX3C, KLHDC3, JADE2, CNOT8, HNRNPA2B1, ITGB4, LMO4, PDE4DIP, EIF4B, FABP7, EEF2, AIF1L, ESPL1, EMP2, CCNG2, HDAC5, PRSS8, C1orf21, SQLE, CD24, HMGCS1, TRIML1, MARCKSL1, SEPTIN10, TGIF2, GMEB2, PTCH1, TRIB3, MEAK7, CAMLG, PITPNC1, NCAPH, SRSF3, PBXIP1, MGAT3, SCD, DDIT4, NPEPPS, RCC2, SCN8A, HNRNPA1, BNIP3L, CEBPA, SARAF, SLC1A5, SEMA4C, AURKA, SLC7A11, ITGA6, CERS4, MTHFD2, FDPS, DTX4, KAT5, SYNPO, SHMT2, PABPC1, TFAP2C, ST6GALNAC2, RXRA, ANKRD24, RSL24D1, SLC6A19, MITF, LAMA1, TMEM9, MCM3, MARCKS, YPEL3, TMDD1, ZNF318, FST, USP51, FBN2, ACVR2B, CDC25C, SLC6A9, CITED2, TLE3, TRMO, FDFT1, AARS1, MMAB, DHCR7, HNRNPA1L3, LAMB1, BEX2, CORO2A, SPTBN1, ZFHX3, LRRC3, PCK2, SNAPC2, CYP2S1, SLC2A14, DDB1, SMARCA2, EGLN3, CALD1, MKI67, TCF7L2, HAVCR1, ZFP42, LTBP1, SORL1, THSD7A, RCC1, CCNB2, PKHD1, LRP1, GALM, CECR2, KAT2B, STC1, NID1, NXPH3, RASGRP2, STC2, IPO7, NEMP2, FUT4, CGN, HPDL, CARS1, BCOR, STON1, FUT1, PRR11, RAB17, SACK1D, BFAR, FADS1, YARS1, CTDSP2, RBMX, SLC2A1, NASP, IGF2BP1, JDP2, TSKU, TP63, AURKB, ATXN7L3B, MIDEAS, STMN1, WWTR1, PLEKHA2, SNX10, PGD, ECI2, SERPINE1, PHLDB2, TPI1, POP7, PCBP1, TNIK, RAD21, MPST, LAMC1, H1-10, ARMCX2, NUCKS1, CTH, NCAPD2, SOX4, DEPP1, NFE2L3, ADM2, KLHL24, CA12, LIN28A, PRR9, CACNA1I, HMGB2, PLK1, EPN3, KCNE3, MAP2K6, SYNE1, HMGCR, KANK4, NCOA4, DNMT3L, PBX1, GSE1, HNRNPA1L2, HSPA13, GADD45G, SSH3, CENPF, HDGF, ST6GAL1, MED1, EP300, ADAMTS9, SYS1, DAPK1, IL17RD, JARID2, INAVA, MSMO1, CTSV, BMF, SLC25A23, NFATC2, ATP11C, DLG3, QPRT, H1-0, PLIN2, KRT19, ACLY, PEG3, SLC38A1, REPIN1, RGL1, KIAA1143, NONO, DAB2, ARSK, GAS1, KIF20A, SLC2A3, TSPYL4, LAYN, IDI1, IFRD1, AKNA, MGA, RILPL2, NAV2, ULK1, KHDRBS1, CXXC5, ERRFI1, MCM7, IL6ST, FERMT1, ADGRL2, RBBP8NL, SLC35E2B, INSIG1, MSX2, PSAT1, WNT3, ZNF581, DAB2IP, SMPDL3A, PTBP1, PMP22, ANP32B, MAGEF1, IDH1, ASS1, DSP, TET3, CRACDL, SLC38A2, PSRC1, PHGDH, MID1IP1, ATF7IP, MVK, LPIN1, NIPSNAP1, SAYSD1, MXD4, FOXM1, EIF4EBP1, AZIN1, XPOT, SREBF2, DCAF7, PIM1, ATF4, POLR1D, FXR1, TRIM71, THG1L

Column: pntd.0014593.s002.xlsx-OROV2_1_0_UP-Unnamed_0
Genes (736): MAPK8IP3, FRZB, TMEM175, KIAA0513, LIN52, ANKFY1, AGAP9, RDH13, HECTD4, NPIPA9, TMEM259, TYW1B, STAC3, CORO6, APOL1, CALML6, SS18L1, AGAP4, TAOK2, WDR62, ZFYVE27, ANKLE1, ADAM32, EMILIN3, FRMD3, SAXO4, PDZD2, NPIPB11, H4C15, NPR3, IFI44L, FBLL1, EPPK1, HDAC4, OAS1, GOLT1A, TIMM23B, IRF7, UBE2L6, MICAL1, MAST2, E2F7, NBPF4, PCDHGC3, PJVK, GABRE, XAF1, ATR, ACADVL, CRY1, GCNA, TMEM191C, PDE4C, BRICD5, ANXA2R, GBX2, ARHGAP26, SLC38A6, NME3, DYNLT2B, MYH7B, DNAAF9, CYP2D6, NFKBIZ, PARD6G, PLXNA3, CTTN, USP18, PNPT1, TRIM26, LARGE1, RNF121, ARL16, H4C14, ACTG1, DNAI3, GOLGA8B, PGAM2, BRD9, ABCD1, TRIM66, KAT2A, XPNPEP3, RHBDL1, GAK, LIG4, UBAP1L, WNT2B, NXF1, MX2, DNAI4, ELOVL3, BATF2, SLC25A22, PCDHB5, CACNA1C, PLAU, SPRED3, NPIPA1, GPHN, C1S, BTAF1, SYNGAP1, TPM2, EPS8L2, ADAT1, FAM193A, RFTN2, PDLIM7, TRIM22, F5, DESI1, GET4, SLC25A34, ATP13A1, PPP6R2, GTPBP4, IFI35, CMTR1, TRIO, ACAP3, MPIG6B, ORAI2, LSMEM1, ZC3HAV1, SUSD6, ARMH1, CENPV, INTS11, ADCY5, LRCOL1, CHRNA10, VASN, DDX51, NAPB, GALNT11, ELAPOR1, LRRC57, CACNB2, PKD1L3, SCRIB, PLPP5, APOBEC3F, URB1, FANCC, SNX29, RBM33, HSH2D, CRYGS, NPIPA7, SBSPON, CUL7, VPS53, DYNC1LI2, IFNL3, ZC2HC1C, L3MBTL1, STAT3, SOCS1, GALNT10, LRIG1, PAQR6, SETD1B, WSB1, STX1A, ATAD3A, PTPRM, ATP2A1, HEG1, E4F1, PFKFB2, EIF4G3, CARS2, LCAT, GFOD1, ATAD3B, DDR2, LIMD1, ZBTB3, NPIPA5, NPIPB4, LAG3, ADARB1, ADAMTSL4, QTMAN, COCH, AIFM2, NEXN, PIDD1, ZNF862, RASA2, WDPCP, SLC26A7, RNF208, SLC25A25, LARP4, TRIM56, ZNF682, NOP2, RPS6KL1, PRKCE, IFNL1, DNHD1, CENATAC, IFIT2, EPHX3, EPB41L5, ZNF654, LAMP3, CHST7, ZNF800, ECD, AGAP6, TGM2, C4A, EOGT, HEXIM1, ZNF367, LRRC56, MN1, TRIM3, CCDC116, SHROOM1, ATG4B, IGSF10, IL23A, TAF7L, FBXW7, KDM4D, MYH3, CENPT, ZC3H12C, STRIP2, DCLRE1C, BRIP1, CDK5R1, INF2, FANCA, PHLDA1, ARK2N, NKTR, NHSL1, SNAPC4, CCNL2, HERC6, ISG15, NOXO1, KRT17, P2RX2, DENND4B, PHF11, LEAP2, GPR25, MTMR7, CA14, C20orf204, DCAF4L1, TNXB, SKOR1, TONSL, MRPS6, CDHR5, RRBP1, GPCPD1, WHRN, SLC22A1, CSRNP2, ENO4, SELPLG, FAP, TSPEAR, FBXL17, CDK10, OASL, HEATR5A, CRABP2, QRICH2, SGPP2, FAM111A, BUD23, TTYH1, FOXH1, CNBD2, ANKRD65, ZBTB43, SPATS2L, TSNAXIP1, LIME1, STARD8, SERINC2, PROX2, ELK4, ULK3, POLH, SP110, LTB4R2, TMEM236, TPCN1, RIGI, ANAPC5, PLEKHO1, OAS2, PML, PLSCR1, DIP2A, SLF2, QSOX2, VPS13A, SPRING1, TMEM144, IFIT5, PLIN4, KANSL1L, ZNF707, KCNJ15, FBN1, ZNF425, SNORC, HIP1R, KCNJ6, TAP2, IFIH1, CSTF3, CEACAM1, FOSL1, LAMA5, TLDC2, PCDHGC5, HYI, RPAP2, BICDL1, TDRD7, PRKCA, POLR2A, IFI16, ENGASE, COL27A1, MAMDC4, TUBGCP6, TMEM50B, SZT2, TRPM4, RRAD, DMWD, PARP6, ADAMTS7, RASL11A, SAMHD1, CYSRT1, ITGA1, ECE1, SEC31B, CUX1, CNGA4, TLCD2, TMEM191B, VWCE, HELZ2, DAPP1, CASP7, NMB, TECTA, WHAMM, CLEC18B, DISC1, FLNA, PARP10, CRY2, SH2D5, CLEC20A, IQCN, NAIP, CLCN7, FBXL18, APOL6, NPIPA6, ANO8, JUN, IRF9, MAN2C1, HCLS1, ACTC1, CABYR, MCCC2, CSNK1G1, RHOF, KLHDC4, FLRT1, HMOX2, APOL2, RNF213, MAPT, PXK, ESR2, SCRN1, BMP8B, EHMT1, KCNJ14, GTPBP3, TNFRSF13C, USP15, PARP9, TELO2, NFIA, CHFR, RPS6KC1, HERC5, NPIPB12, C1orf216, COLEC11, NEIL1, STARD9, NAPA, TRIM74, NPLOC4, NBEAL2, WNK4, HYPK, KCNC3, TAF1C, MX1, LMNTD2, MROH1, PGGHG, RIC8B, UEVLD, KIF26B, DUSP14, LYST, SPIDR, FASTKD1, CDC42BPA, GUCA1B, CCL5, WDR27, PLGLB1, LRRN2, PAXBP1, RGL3, IVD, C4B, H2BC6, FBF1, LGI4, PIK3IP1, LAT2, WTIP, OVCH2, ACHE, TTC13, ADRA2A, STAT1, RTL10, H3C14, JPH2, GBP1, IFIT3, SYTL2, RAB40AL, SLC4A11, NSUN6, RABGEF1, NPIPA8, TEP1, FAM151B, WDR37, CLDN9, C2orf92, AOC2, UCN, MASP2, KIFC2, IFI27, STK36, PMS1, AMY2B, PARP14, EGR1, TRIM21, MAPK13, MED15, SLC13A3, PCDHGC4, PSME2, SPPL2B, IFITM3, ZC3H12D, EIF5B, OTOF, KCTD13, ABCA7, CATSPERG, STAT2, TRIM25, PRSS53, SGSH, PLGLB2, NBPF6, OXTR, ZNF276, VARS2, TNFRSF25, ZNF547, GASK1B, SP100, CCN1, CTSK, CHN1, PYGM, AGO3, TGFB2, IRF1, SNTB2, ARFGAP1, BMP2, RSAD2, SULF2, CCDC13, OSBPL3, ZNF354A, TGFB3, PSMC3IP, VIL1, IL16, NINL, TIAM2, CCDC93, NNAT, MELTF, SLC12A4, RECQL4, SENP5, DDAH1, UBXN11, SYNM, CCDC57, ZNF83, GOLGA1, FBXO10, ZNF721, KCNE4, PNPLA7, APBB3, SLC9A8, CLCN2, RC3H1, TMEM120B, KCND1, FLCN, LINS1, AKAP8L, UCKL1, LTB4R, TMEM52B, TBX19, SIPA1L1, ZNFX1, SPON1, KLHL31, ZSWIM8, NLRC3, UVSSA, TNFRSF12A, DNAH17, NPIPB5, SCUBE2, PRDM2, PDZK1, HGS, ANGEL2, KCNV2, CAMTA2, TMTC2, HGSNAT, ERMARD, RBM6, LRRC14, USP45, ADAT2, OAS3, KLHL3, CDK11A, BST2, PLXNB1, DHX58, NAAA, CRELD2, LOX, RELT, SLC12A7, GPAA1, NPW, DRC1, COTL1, OGFR, DDX60, UBE2G2, USP6, IFIT1, TSC2, OTUD3, COL7A1, AHI1, CAPN12, ITGA9, UBA7, RASA4, TLR3, TRANK1, SAMD9, TCEAL3, IGSF1, DYRK4, IFITM1, LRRC37A3, DNAJC25, FAM193B, NPIPB2, OSBPL7, ABCC2, NISCH, CHTF18, PABPC1L, RGPD1, LRRC8C, GRIN2C, EIF2AK2, PM20D2, COQ10B, PLAC8L1, ST3GAL3, ADCK5, IGDCC4, CRACR2B, TAP1, DMPK, CCDC17, TFPI2, ATXN7L1, SOCS4, SPTBN2, JMJD7-PLA2G4B, RAB42, NLRC4, AVIL, CEL, ZNF121, ATG16L2, HES4, LRRN4, ATP9A, KCNH1, TTLL3, CFAP43, PSMB8, BSN, B3GAT3, CPSF1, SPG7, TLX2, GNG13, LGR5, RGS5, DNAJA4, CYP26B1, BANP, TMPRSS5, PIP4K2C, BCDIN3D, ZNF814, RBM25, D2HGDH, HFE, DDX39B, ISG20, HSPA2, UGGT2, H3C15, MIGA2, LGALS3BP, THSD1, ANGEL1, LY6E, TCIRG1, TLCD1, USP49, CEP170B, RAPGEFL1, CCNP, DRP2, TECPR2, SPTBN5, GP6, NIM1K, GGT7, ITIH2, PACS2, MLXIP, PARP12, DTX3L, SCAI, C20orf144, TMEM268, SMYD4, PPP2R3B, CLEC3A, LMF2, CLEC16A, CMPK2, DDX60L, CCDC28B, ACVR1C, B2M, RGPD2, PASK, NLRP12, TIGAR, IFI6, TMEM63A, FCHO2, C2orf66, HOMER2, PSTPIP2, SLC15A3, RETSAT, BNC2, REC8, LTBP2, GRIN3B, DRD4, SLC9A5, TRIM73, MGRN1, TMEM45A, PCDHB12, SHISA4

Column: pntd.0014593.s002.xlsx-OROV2_1_0_UP-symbol
Genes (750): PRKCA, MT-ND4L, BATF2, IFIT2, TNFRSF12A, TIMM23B, PDLIM7, CSRNP2, TMEM144, NPW, FBXL17, C2orf66, LRRC8C, TMEM259, SLF2, EPB41L5, ZC3H12D, UBAP1L, RRBP1, SGPP2, DYNC1LI2, FAP, SGSH, USP18, CRELD2, ADCK5, LTBP2, H2BC6, ULK3, VIL1, CA14, CEL, PMS1, PNPLA7, CLEC18B, BRD9, TCIRG1, ECD, TAP2, DNAJC25, E4F1, LIME1, UGGT2, TELO2, IFITM1, BNC2, SPIDR, DNAH17, ADAMTS7, SPG7, SKOR1, WHAMM, EHMT1, JMJD7-PLA2G4B, CRABP2, AKAP8L, SENP5, NAIP, GNG13, C20orf144, DRD4, OAS3, ADARB1, KIFC2, SLC22A1, CRACR2B, USP45, SPRING1, OAS2, OVCH2, TCEAL3, EPHX3, SLC26A7, PM20D2, FAM151B, CCDC57, COL27A1, XAF1, ANKFY1, TMEM268, NEXN, RBM33, ECE1, ORAI2, SCAI, CCDC116, USP6, DISC1, CORO6, LRRC57, VWCE, NAPA, BST2, DDX51, IVD, CHST7, COQ10B, LARGE1, RGS5, MT-ND1, ZNF862, LAT2, MT-CO2, NNAT, CHTF18, INTS11, PLPP5, PGGHG, KDM4D, AGO3, MT-ATP8, H3C15, PRSS53, NSUN6, KCNJ14, CLCN2, PSTPIP2, IL16, TMEM236, MT-ND6, PCDHB12, SIPA1L1, ITGA1, SLC9A8, AGAP4, TGFB2, CLCN7, ITGA9, STRIP2, CENPT, KIF26B, REC8, HEXIM1, H3C14, SCRIB, VPS53, RSAD2, PTPRM, MCCC2, TLR3, HCLS1, PARD6G, MELTF, ZC2HC1C, ATXN7L1, LGALS3BP, PHF11, CAPN12, SOCS1, SPATS2L, LY6E, LMNTD2, SPTBN5, TTLL3, ADAT2, DCLRE1C, ACAP3, E2F7, THSD1, PARP14, IL23A, KAT2A, XPNPEP3, FRZB, ZC3H12C, STAT1, LIN52, SNTB2, RFTN2, NPIPA1, CDHR5, CCDC17, C20orf204, H4C15, TNFRSF13C, ACTC1, TYW1B, DRC1, PACS2, PCDHGC5, LRRN4, ITIH2, AOC2, BUD23, CRYGS, RASA4, CMPK2, ZNF276, OSBPL3, C1orf216, DTX3L, WSB1, SCRN1, RNF121, FBF1, DYNLT2B, GGT7, EOGT, GPHN, UCKL1, PIP4K2C, ZNF121, RPS6KC1, TAF7L, PDZK1, MASP2, CSNK1G1, TAP1, RAB42, DMPK, PAQR6, ZNF367, UBXN11, PPP6R2, ZSWIM8, FOSL1, PARP12, CCNP, CCDC13, RASL11A, RDH13, CACNB2, NINL, JUN, RAPGEFL1, PGAM2, LYST, PSMC3IP, RGPD2, SLC4A11, IFI35, TBX19, PRDM2, TRPM4, CHRNA10, RNF208, ZBTB43, P2RX2, C1S, CUX1, DCAF4L1, AVIL, PASK, CRY2, CATSPERG, RAB40AL, SELPLG, CDK5R1, CENATAC, PCDHGC3, MPIG6B, GPR25, TFPI2, CTTN, NPR3, AIFM2, WDR62, QRICH2, STARD9, MX2, KCND1, SUSD6, GOLGA1, CMTR1, NPLOC4, IRF9, EMILIN3, TRIM26, BMP8B, SLC12A7, NBPF6, ZC3HAV1, DNHD1, DUSP14, CABYR, TRIM66, MGRN1, B3GAT3, TTC13, GALNT11, GOLGA8B, OAS1, PSMB8, HSH2D, ZNF721, ANGEL1, STAT3, ELOVL3, CCL5, GTPBP4, GP6, KANSL1L, TAF1C, L3MBTL1, LAMA5, MT-ND3, RRAD, EIF2AK2, MT-CYB, WDPCP, GABRE, ZNF707, WTIP, FANCC, ATAD3A, FLRT1, BTAF1, TNFRSF25, PRKCE, HYPK, TONSL, CPSF1, BCDIN3D, SLC13A3, SHROOM1, HDAC4, ATP13A1, PLSCR1, NPIPA9, MICAL1, IRF7, ZNF547, CLDN9, CLEC3A, CCN1, STX1A, LARP4, PYGM, SPRED3, B2M, RHOF, UVSSA, LRRC14, RIC8B, CALML6, WNT2B, SNX29, D2HGDH, NFKBIZ, CASP7, CLEC16A, ABCA7, PARP10, PKD1L3, OSBPL7, LAG3, GRIN2C, NEIL1, RPAP2, TGM2, FBXW7, SZT2, ABCC2, ARFGAP1, MAPK13, BICDL1, USP49, KIAA0513, CACNA1C, DDR2, TRIM73, QTMAN, IGSF10, BRICD5, ASPRV1, AMY2B, FCHO2, RPS6KL1, TUBGCP6, EIF4G3, ZNFX1, PAXBP1, TLDC2, APOL6, APOL1, ATG4B, NPIPA5, NPIPB4, DHX58, DNAAF9, C4B, LIG4, RNF213, ANGEL2, CYP26B1, LCAT, TRIM3, NLRC3, NOXO1, MYH3, TSNAXIP1, PIK3IP1, SLC38A6, ANAPC5, F5, GUCA1B, RETSAT, SETD1B, RBM25, CYP2D6, LRCOL1, IFI16, UEVLD, PLXNB1, MIGA2, CENPV, UBA7, TMEM175, MAN2C1, PROX2, SBSPON, HGSNAT, HES4, MAPK8IP3, LSMEM1, MAMDC4, ABCD1, IGDCC4, RECQL4, SAXO4, TMEM50B, CSTF3, SPPL2B, ELK4, ISG15, SLC25A34, EPPK1, ATR, IFITM3, FBXO10, CDK11A, ZBTB3, LRIG1, TIGAR, IFI44L, HYI, CEP170B, STAC3, FAM193B, TMEM120B, SAMD9, TMEM191C, MED15, STK36, IQCN, COCH, ANO8, SPON1, IFI27, ZNF654, GPCPD1, NIM1K, PCDHB5, SEC31B, SERINC2, ZFYVE27, TSC2, FBN1, POLR2A, APOBEC3F, EGR1, PJVK, IFI6, COTL1, DRP2, NME3, TSPEAR, PXK, VASN, MT-ND5, ATP2A1, DAPP1, IFIT1, DNAI3, HECTD4, LGI4, NAPB, FLNA, PPP2R3B, RBM6, TMTC2, FRMD3, NLRP12, HERC5, UBE2G2, MT-CO3, PLXNA3, VPS13A, ST3GAL3, C2orf92, CRY1, CHFR, TRIM25, MT-ND4, WNK4, TMPRSS5, ACHE, NPIPB11, ACADVL, MT-CO1, BMP2, ARK2N, ZNF83, SPTBN2, IFNL1, NHSL1, RIGI, SMYD4, ARMH1, URB1, ACTG1, ADAM32, HGS, OTUD3, TMEM63A, TLX2, IFIT5, ATG16L2, RGL3, HSPA2, NXF1, IFIH1, TRANK1, GBX2, ANKRD65, TRIM22, CYSRT1, GCNA, NFIA, TRIO, DMWD, SYTL2, CUL7, FAM193A, HIP1R, ADAT1, AHI1, CLEC20A, ARHGAP26, DDAH1, PLAC8L1, OASL, MYH7B, LTB4R, ISG20, USP15, CDC42BPA, MTMR7, ADCY5, STAT2, PLIN4, CCDC93, MAPT, TMEM45A, PLAU, TRIM74, TIAM2, HEG1, NISCH, TECPR2, CCDC28B, PNPT1, SOCS4, SP110, SLC15A3, IFIT3, ZNF800, LIMD1, ELAPOR1, ARL16, PML, CAMTA2, ACVR1C, DDX39B, CFAP43, DESI1, MAST2, HFE, PLEKHO1, KCNJ15, LMF2, CTSK, LGR5, EPS8L2, NPIPB2, JPH2, LAMP3, NPIPA6, DDX60, TPCN1, POLH, NBPF4, QSOX2, SLC25A25, SHISA4, SCUBE2, FANCA, IGSF1, SAMHD1, MN1, WDR37, INF2, SP100, RABGEF1, ENGASE, MT-ND2, OTOF, ADRA2A, TECTA, HMOX2, DYRK4, BRIP1, PHLDA1, TDRD7, ENO4, TPM2, SS18L1, KLHL31, GASK1B, CHN1, ERMARD, FAM111A, SYNGAP1, MLXIP, TEP1, CCNL2, AGAP6, KCNV2, ATAD3B, SNORC, SULF2, PLGLB2, C4A, SLC12A4, PLGLB1, NLRC4, TAOK2, DIP2A, ZNF425, LINS1, FOXH1, LTB4R2, TMEM191B, RTL10, TLCD1, NPIPB12, SNAPC4, KCTD13, SH2D5, PSME2, MX1, ZNF682, EIF5B, HELZ2, UBE2L6, LEAP2, KLHDC4, LOX, PFKFB2, HERC6, NPIPB5, GRIN3B, HEATR5A, H4C14, UCN, APOL2, FLCN, LRRC37A3, APBB3, GFOD1, NOP2, GALNT10, ZNF354A, ESR2, GOLT1A, PARP9, ANXA2R, KCNC3, LRRN2, RHBDL1, ANKLE1, PDE4C, SYNM, TTYH1, CDK10, COL7A1, KCNH1, WDR27, NPIPA7, ZNF814, LRRC56, MRPS6, COLEC11, CARS2, CNGA4, DNAJA4, MROH1, GAK, BANP, PARP6, PDZD2, PIDD1, NPIPA8, NPIPB3, KLHL3, FASTKD1, NMB, GET4, PABPC1L, GPAA1, TLCD2, IRF1, OXTR, GTPBP3, TRIM21, FBXL18, SLC25A22, WHRN, VARS2, STARD8, TMEM52B, ADAMTSL4, TGFB3, DDX60L, IFNL3, HOMER2, SLC9A5, FBLL1, RELT, NKTR, KCNJ6, KCNE4, TRIM56, RASA2, ATP9A, NBEAL2, RC3H1, GBP1, DNAI4, CEACAM1, KRT17, CNBD2, RGPD1, AGAP9, TNXB, NAAA, OGFR, BSN, DENND4B, PCDHGC4
